Paper: PMC2762042
Gene lists read by software from the paper's tables and supplementary files (Rummagene). Names were converted to human gene symbols, whatever the organism studied; row order is not kept.

Column: pgen.1000707.s004.xls-Sheet1-Ensembl_Gene_No
Caption: in UTRs (untranslated regions). Finally a list of 102 putative testis-specific exons was compiled (**Table S1**)  Full list of putative testis-specific exons.(0.04 MB XLS)  Click here for additional data file
Genes (92): SKA2, NMNAT3, PHYKPL, PDE11A, CLPB, RNF32, CENPU, LSMEM1, TPK1, ANGEL1, ADTRP, MTARC2, AGFG1, AGBL2, CAPN3, ATRNL1, CATSPERE, HDIP1, TRMT11, PSMA8, IDE, USP46, OPN5, TCP11, BROX, TFB2M, CCDC158, AMMECR1L, CNIH1, DNAJC27, DYM, MMP20, ARID2, PXDN, PTPN2, UHRF2, TRIM23, PLEKHA3, NOC3L, LAMP3, TTC13, HSPBAP1, TPP2, OSBPL1A, EML2, SMAD1, ZFYVE16, NPAS2, TUBD1, CCSER2, DGUOK, CFAP20DC, FAM228A, ORC4, IL13RA1, RGS22, CAPN7, IMMT, ZSCAN12, TLE4, SLC66A2, TPM3, FAM227B, ZMYM4, LSM4, FLT3, EFHD1, ELL, ENTPD1, PRMT3, AREL1, TPGS2, DAW1, LMX1A, EMSY, DENND5A, PIK3C2G, ORC5, ZFAND4, TMEM270, ASCC1, DDX25, NUF2, MROH7, CNOT8, DDX41, IGSF11, MIS18BP1, CREBL2, IRAG2, ATP11B, MICU2
